Paper: PMC12592366
Gene lists read by software from the paper's tables and supplementary files (Rummagene). Names were converted to human gene symbols, whatever the organism studied; row order is not kept.

Column: 41598_2025_22816_MOESM1_ESM.xlsx-Table_S2_Efferocytosis_genes-Table_S2_Efferocytosis_genes
Genes (472): NLRP3, VTN, TLR9, ID3, EDIL3, FCGR2C, STAP1, SOD1, WASL, RRAGA, CSK, APPL2, AMPH, C4BPB, PTX3, ATG101, TLR4, SYT7, CD36, AIF1, PIP5K1B, GSN, TAFA4, IL2RG, PIK3CA, JMJD6, RILP, APOE, NCF4, CRKL, IRF3, NFE2L2, CD5L, VIPAS39, ALOX15, PIK3CD, S1PR5, PIK3R4, RAB34, PRTN3, CDC42SE1, AHSG, ELMO3, XRCC4, SCARF1, CD302, C4B, NCF1, RAB20, CAMK1D, P2RX7, FN1, PIK3CB, UVRAG, GPR37, C4A, OSBPL1A, ICAM1, AKT1, IL15, LAT, XKR9, ALOX12, PLA2G5, UBE2D3, CDC42, TGFB3, BECN1, PLA2G4E, P2RX3, DNM1L, JAK2, TM9SF4, IL33, PAX8, ELMO2, THBS3, TMEM175, ARHGAP12, MYO7A, FCN3, RAC2, TYRO3, ARPC5L, NUPR1, ADORA2B, BAG3, RAF1, CCL2, NCF2, SPG11, FPR2, ASAP2, ITGB8, RAC3, PTPN6, ANG, FCGR1A, RAB31, LEP, ENTPD1, RARA, DNM3, CALR, MESD, STING1, TNF, PLEKHM1, TYROBP, SIRPA, ADORA1, LBP, APOA1, AKT3, IL2RB, AIM2, ITGAM, ADGRB1, CLN3, DYNLT1, MERTK, CX3CL1, P2RY2, PIK3R2, WDFY3, SPON2, PIKFYVE, LIMK2, BLTP1, UCP2, ARHGAP25, PIP5K1C, QPCTL, MFGE8, RUBCN, XKR4, PPARG, MPO, TGFB1, MDK, ICAM3, DNM2, NR1H2, ATG12, ICAM5, ADAM10, ABL1, S100A4, PIK3CG, MYH9, CD47, DYSF, MARCKSL1, FYN, TULP1, SCIN, SIRT6, SYK, SPACA3, ADORA2A, PLAUR, RAB11FIP2, WASF2, ITGB2, AXL, CX3CR1, C2, SIRT5, SFTPD, VASP, MAPK1, CD300A, ACKR2, PLA2G4A, STAB1, SIRT4, VAV3, RHOA, BMP7, IL1RN, GAS6, IL36G, PLD2, SFTPA1, PAK1, SH3BP1, ABCG1, ARPC1A, UNC13D, PRKCB, APPL1, LMAN2, PIK3R5, PLPP3, PYCARD, TLR3, HAVCR2, HCK, CD274, LTAP1, APOA2, FCGR2A, DNM1, SIAH2, MYO10, PLG, ARPC5, C3, IGF2R, TNFSF13B, FCGR3A, LYN, PRKCA, CFL2, P2RX1, PIK3R3, PIP4P2, SIRPB1, SRC, IL1R1, FCN2, ATG16L1, S1PR4, PLA2G4F, TREM2, ITGB5, CDC42SE2, S100B, GPR18, CRP, AGER, CD300LF, IL18, THBS1, PANX1, MON1A, BAIAP3, TRIO, MON1B, CD24, ARF6, RAB27A, ANXA3, RGL2, TUB, S1PR3, PLCG2, PLD4, NOD2, PIP4K2B, ALDH2, ARL8B, RAB7B, PHACTR1, MYD88, BIN2, FCGR2B, PIK3R1, XKR5, SPHK2, GPR101, ATG16L2, PRKCG, ITGB1, UCN2, PLPP2, COLEC10, GAB2, WASF1, TGM2, MYO18A, CEBPE, INPP5D, MET, HLA-B, YES1, VAV2, TICAM2, DOCK2, EEA1, LETMD1, MSR1, CCN1, S1PR1, PLGRKT, AZU1, GULP1, IL6, S1PR2, MTOR, HMGB1, CORO1C, THBS4, PEAR1, MARCKS, LGR6, CD14, EIF2AK1, MAPK3, HAND2, ADAM9, ATG5, PRKCD, RAB5B, ABCA7, PLA2G4D, CERKL, PLCG1, PECAM1, CRK, PIP5K1A, ARPC4, FGL2, CABP1, MARCO, RPS6KB2, LDLR, SIRPG, ABI2, MYOCD, ANXA1, PTPRJ, STX7, PRKCE, PTK2, CFL1, CFLAR, LYAR, CFB, COLEC12, HEY2, NCKAP1L, ARHGEF33, PLA2G4B, THBS2, BCR, PLA2G6, CYBA, KNG1, GATA4, ASAP3, HSF1, SPHK1, GATA2, PPP1R10, CFP, HLA-A, RAB14, TIMD4, CEACAM4, COLEC11, KIFAP3, SIRT1, MBL2, FCER1G, IL18R1, CD300LB, ITGB3, PLD1, NR1H3, ARPC3, CNN2, CGAS, XKR6, PLSCR1, IL1B, SERPINA1, WAS, SLAMF1, CCR2, SNX3, PTPRC, WHAMM, CD93, AMBRA1, MST1R, AKT2, IRF8, CLU, RAB39A, LAMP1, ITGA2, SYT11, BTK, XKR7, HLA-F, F2RL1, FCN1, CORO1A, CRYBA1, VAV1, SFRP2, RAB7A, NKX2-5, PIK3C3, ALOX15B, IL6R, RAB5C, S100A9, NT5E, ANO6, FPR3, ANXA11, TLR2, TREX1, RAB5A, VAMP7, IL15RA, ASAP1, SCARB1, NRP2, NTN1, GABARAP, P2RY6, ATG14, PDPK1, LRP1, DOCK1, PLPP1, EGLN3, C4BPA, CASP3, NRF1, ABCC11, RPS6KB1, IFNG, ATG7, LILRB1, LEPR, LYST, RACK1, ELMO1, P2RY1, MAP2K1, SLC11A1, MYO1G, HAVCR1, IL1A, LIMK1, ATG3, STAB2, IFNB1, WASF3, FGR, SIGLEC10, ZBP1, ITGAV, ARPC1B, ARPC2, MEGF10, ABCA1, PROS1, PTPN11, RAC1, PLPP4, ADIPOQ, LAMP2, TUSC2, LGALS3, VPS33B, RAB17, XKR8, ELANE, ATG13, HLA-C, SRPX, CASP1, ANXA2, CLCN3, GAPDH, ITGAL, CLEC7A

Column: 41598_2025_22816_MOESM1_ESM.xlsx-Table_S4_ERGs_of_TNBC-Table_S4_Efferocytosis-related_genes_of_TNBC
Genes (35): PIK3R2, TNF, LBP, PYCARD, P2RX1, CX3CL1, IFNG, PLA2G4D, IL1A, FPR2, FPR3, CEBPE, MARCKSL1, XKR8, ICAM5, RAB39A, F2RL1, GPR37, FGL2, XKR7, NKX2-5, S100A9, SIAH2, TLR4, S1PR1, PIK3CA, CD5L, PTX3, TLR2, COLEC10, ADORA2B, CD93, LEP, ATG14, CCR2
